Paper: PMC12784628
Source: Rummagene, which extracts columns of genes from supplementary tables. Genes are given as human symbols even where the study used another organism, and not in the table's order.

Column: 13045_2025_Article_1765.nxml-Table_3-Target_category
Genes (11): BPTF CD24 CD47 DDR1 EGFR FOXM1 IKZF2 MAP4K1 NAMPT PTPN2 TF
